Paper: PMC7902295
Source: Rummagene, which extracts columns of genes from supplementary tables. Genes are given as human symbols even where the study used another organism, and not in the table's order.

Column: v1.xml-TABLE_1-ADAMTS_protease
Genes (19): ADAMTS4 ADAMTS17 ADAMTS2 ADAMTS16 ADAMTS19 ADAMTS15 ADAMTS18 ADAMTS14 ADAMTS6 ADAMTS13 ADAMTS20 ADAMTS3 ADAMTS9 ADAMTS1 ADAMTS10 ADAMTS7 ADAMTS5 ADAMTS8 ADAMTS12
